Source: Rummagene, which extracts columns of genes from supplementary tables. Genes are given as human symbols even where the study used another organism, and not in the table's order.

Genes (329): PNKD, TIMM50, NDUFAF6, POLDIP2, TARS2, PTPMT1, LIAS, MRPL37, PDPR, ATP5PF, MRPL27, MRPL41, LARS2, MRPS16, MRPL20, MRPL58, LETMD1, MMAB, MRPL14, SLC25A33, TRMT11, MTRES1, MRPL36, TDRD3, AASS, MIEF1, MRPS22, ADPRS, NDUFA5, AARS2, PDSS1, CARS2, METTL17, MPV17, ALAS1, LACTB2, HDHD5, SLC25A13, RNASEH1, CTNND1, TRMU, TRAK2, NGRN, LYRM2, MRPS12, MRPL45, ACSF2, KGD4, ACSS3, DMAC2L, FDX1, DHX30, MRPS15, MRPS27, FAHD1, MRPL13, SARS2, ERAL1, CDK5RAP1, GPX1, MT-CO1, MRPL35, MTERF3, RARS2, MRPS7, AADAC, ATP5MK, FLNA, LRRC10B, MRPL21, PNPLA8, NDUFS4, PDF, PUS1, MTRF1L, GTPBP6, MALSU1, LYRM1, BCAT2, NT5DC3, MRPS26, FHIT, MPST, MCAT, NDUFS6, PYCR2, PDK3, MRPL40, GUF1, FASTKD2, POLRMT, TRMT5, SUCLG2, MRPL22, ARG2, NIPSNAP1, SQOR, DGUOK, WARS2, TRUB1, FOXRED1, MRPS23, PNPT1, SETX, THEM4, FDPS, DARS2, DHTKD1, TWNK, C1QBP, HMGCL, MTERF2, GATD3, NSUN4, SLC25A24, TAMM41, MRPL28, HINT2, MTIF2, FLAD1, ATAD3A, CTPS2, MRPL23, TXNRD2, PREPL, TIMMDC1, TRMT1, MYLK2, SIRT5, ATP5MG, CHCHD1, NDUFB11, ATP5PB, PRORP, PITRM1, SLC25A21, PLPBP, ALDH18A1, MRPL2, SUPV3L1, ALDH5A1, SLC25A20, MRPS10, DNAJB6, MRPS25, MRPS18A, HSDL2, PDE12, MRPL1, ECSIT, SHMT2, MRPL4, UQCC1, THNSL1, COQ3, MRPL54, MCUB, EARS2, NFU1, TMEM70, MRPL32, PPIF, PSMC6, ARL2, SLC25A19, MRPS18C, ECHDC1, METTL15, NDUFB6, GLS, ETFRF1, TSTD1, SLC30A9, MRPS2, TFCP2, ATAD3B, FASTKD4, MGME1, MSRB2, MTERF4, ETFDH, MRPS11, MTHFD2, TSFM, HDHD3, NDUFA13, NUB1, NAXE, MRPS18B, NOA1, MRPS28, MTPAP, TOP3A, FDX2, CRYZ, MRPL38, MRPL48, ACAD9, GSR, BCS1L, MRPL9, DAP3, UNG, TFB2M, GLRX5, MRPS34, MRPL55, CCDC93, TACO1, NIPSNAP2, PMPCB, HSCB, MFAP2, ME2, WDR91, MTHFD1L, NME4, SLC25A1, NUDT19, ALDH7A1, MRPS17, D2HGDH, PC, GTPBP10, MRPS6, HSD17B10, COASY, MT-CO3, MRPS31, ISOC2, KYAT3, SLC25A5, ETFB, QTRT1, NT5DC2, SLC25A32, HARS2, DNAJC19, MRPL24, LYRM4, MRPS35, MRPL16, GUK1, NIT1, PARK7, MRPL34, MRPL47, TMEM223, TXN2, MRPL30, PAM16, MTO1, MRPL44, NDUFS2, CA5B, GRSF1, SRSF2, GLRX2, PDGFRB, AKR7L, MRPL15, LYRM7, DCXR, LAP3, FMC1, CCDC51, MRPL19, ABHD10, MMUT, MTCL2, ACOT1, AK3, TRMT10C, DTYMK, DENND5A, MRM3, NLRX1, RCC1L, ATPAF1, OXSM, BCKDHB, ACSF3, GTPBP8, MTNAP1, NDUFAF1, ATP5PD, OXA1L, TMLHE, DMRT2, GATC, MRPS30, USP47, ATP5IF1, GLDC, NDUFAF7, MRPS21, ABAT, MARS2, ACOT9, NADK2, FDXR, FASTKD5, ALKBH1, MRPS14, ATP5F1E, HAGH, NLN, YARS2, ABCB10, MRPL33, MT-ND1, QDPR, QRSL1, MT-ATP8, MTRFR, MRPL52, POLG, ACAD10, PPA2, IVD, TST, MTIF3, ATPAF2, MRPL49, NIPSNAP3A, COQ8B, SDHAF3, GADD45GIP1, NSUN2
Column: 41589_2023_1452_MOESM5_ESM.xlsx-HEK293T_MAX-Tg_tissues-Unnamed_0; 41589_2023_1452_MOESM5_ESM.xlsx-HEK293T_vs_TA_muscle-Unnamed_0

Genes (718): SLC25A11, CCDC43, NONO, PDP1, HSPA8, NDUFS6, DOCK7, ATP5F1E, JPT1, TTF2, ATPAF1, NDUFAF4, SAFB, SUCLA2, TTC9C, ZCCHC3, HSD17B10, MIF, GTF2F2, PHB2, MGA, SERBP1, MRPL51, PDLIM7, SMARCA5, PYCR1, CPS1, MRPL42, SUGP2, SDHAF2, MRPL19, MRPL1, BUD13, RARS2, DCTD, MCCC1, SEPTIN3, CORO1C, ATP5PO, GUF1, TSFM, ILF3, RBM14, ERICH1, ATPSCKMT, MRPL24, ATXN2L, UBR3, MRPL45, H2AC14, RPS20, HAUS6, G3BP1, MTG2, RPUSD4, PTCD2, SLC25A30, KHSRP, PARP1, TMA7, RPL27, HSPD1, PDHA1, ATAD2, PSMC2, TEFM, SYNRG, AKR7L, ALDH5A1, PMPCB, FSD2, TMPO, CLUH, PMS1, GTF2I, MRPL2, ALAS1, EIF4G2, SEC22B, CCDC110, PRRC2A, GRSF1, PRDX1, C15orf40, EEF1A1, PCCA, IDH3B, NDUFAF2, NDUFAF1, FLNA, MRPL11, GRPEL2, POLG, CRYBG3, COQ9, TDP2, MTRES1, ACOT1, KIF21A, HARS2, TIMM44, MRPL52, GLUD1, NDUFS1, MRPS7, LYPLAL1, MRPL38, NDUFAF7, TASOR2, AKAP12, PGLS, TIMM50, EPB41L2, MRPS30, UQCRB, ELOA, MTRF1L, ECHS1, ALDH9A1, SF3B2, BCS1L, KIAA1671, NDUFA10, YME1L1, ANKLE2, MRPL3, RTN4IP1, KIZ, CEP350, MTF1, IARS2, RBM10, AAGAB, CISD1, RPP14, ALDH1L2, BPNT1, DDX3X, RBM17, RPLP2, GPT2, ITPRID2, MRPL46, BCLAF1, SPATA2, GRPEL1, NCAPG, MRPL14, PCCB, CCDC102A, ALDH7A1, NDUFS3, MRPS9, PYURF, MICU1, BTF3, FASTKD2, ATP5PB, IDH2, BCOR, CLYBL, GLS, AURKAIP1, KGD4, TES, COQ3, PIK3C2A, SNRPN, RANBP1, MTRF1, OXCT1, VSX2, MRPS26, AUH, OCRL, NDUFV2, RPAP3, TUBA1B, TRMT1, HNRNPA1, ECHDC1, CHCHD1, TXN2, ZFAND1, HIBADH, ATP5IF1, POLDIP2, GPATCH4, CDCA3, PTGR3, OAT, HADHA, GTPBP3, MTERF4, AK3, GCDH, PTCD3, PDCD5, BRCA1, SH3GLB2, NAB1, VEZT, PDSS2, RGPD3, IRS4, IFNAR1, EXOC4, EXD2, SDHA, HSPA1B, MRPS24, MRPL43, H3C1, MMAB, SLC12A2, MRPL10, DUT, NUDT5, ANKRD17, MRPS22, ZFP91, H1-2, DDX46, SNX6, KIF26A, CWC27, AP3S1, COQ8A, SPAG9, MRPL44, FASTKD5, COX4I1, ISCU, MRPL22, SMN1, DHRS4, UQCRFS1, NUDC, CORO7, MRPL54, C9orf43, MRPS27, PLAC1, KIF26B, IVD, NISCH, RUVBL1, IDH3A, TPX2, LYRM1, CENPH, AASS, FECH, CDCA5, XIAP, CNN3, DHX9, MOCS1, COASY, SACK1B, ELAC2, CA5B, LARS2, DNAJA3, MRPL35, DCUN1D1, BRCA2, HLCS, PCMT1, SLC25A4, CD2AP, SART1, ORC3, LYRM7, STAT2, NDUFA6, ATP5F1C, RPS2, ADO, LETM1, MRM2, STRN4, GADD45GIP1, MRPL41, HNRNPUL1, GTPBP10, CCT5, ACOT9, PDK1, STEEP1, STIM1, POLR3A, RUVBL2, ADAR, MCM10, HDAC2, PDK2, MRPS28, PDHX, SDHB, HINT2, PNPLA8, TRMT2B, MRPL20, TRAP1, FASTKD3, FKBP3, CDV3, ECH1, MTUS1, ALDH1B1, PIAS4, TDRP, CDC25C, POLRMT, ETFA, VIM, MACROD1, CTTN, ACSS1, H4C1, DBNL, MRPS2, CAP1, LETM2, MIMS1, HNRNPF, GGA1, SDHAF3, THG1L, MTHFS, DYNC1LI2, COX10, GLS2, MKI67, RPL10L, PPP1R15B, LYRM4, ACAT1, YTHDC2, PREPL, TFAM, GSTK1, KNSTRN, ATP5F1B, TRNT1, LIG3, NFS1, TRMT10C, TRIM28, COX5B, FBXL13, RANGAP1, HNRNPU, MTNAP1, YKT6, WDR6, SPG11, SNRNP200, LIMCH1, DCLRE1A, TRMT11, NEK1, MTR, CTNNA1, MTHFD1L, EMD, ARCN1, GIGYF2, CDK5RAP1, EEF2, PCK2, MCCC2, MRPS17, PYCR3, METTL17, PPA2, GATC, PTCD1, DLD, KNL1, CHMP4B, MRPL12, RAD51C, FAM185A, OGDH, ACADVL, SUCLG2, KIF23, HDHD5, THRAP3, MRPS6, SPART, INPP5F, PC, SPAG5, DBT, HELLS, NSUN2, VPS54, ABCB7, SLCO4A1, AKAP1, MRPL16, PLPBP, NOSIP, HSP90AA1, GIMAP8, PGS1, MON2, MRPS15, IFT172, EIF4G1, SYAP1, ARFGAP1, MRPS18B, CCZ1, HSPE1, RPL24, NADK2, MRPS34, NDUFB6, PPOX, PKN3, PYCR2, PRORP, MRPS14, MTHFD2, MRPL28, SEC61B, FDX1, TFB2M, USP7, GOLGB1, NPM1, LEMD3, AHNAK, NDUFV3, PAF1, ACAA2, MAP4, SSBP1, UQCRC2, DHX30, FDXR, SNTB2, PCLAF, RNASEH1, CKB, PTTG1IP, QRSL1, PTPMT1, TLN1, NUBPL, YARS2, SNCA, GPATCH1, BBS7, ZFYVE16, SF3B1, NT5DC2, UQCC1, PPIC, PDP2, TMEM186, NNT, COQ2, CUX1, COPG2, KTN1, VARS2, NF2, THEM4, ETFB, ATP5PD, NDUFS7, STIP1, ATXN10, UBB, MYH9, KRT18, MRPL57, NDUFB3, AGFG1, VAMP3, TCF12, DUS2, STMN1, AMOT, ECSIT, MRPS5, NDUFA5, SRP68, ACAD9, ENO1, MRPL37, COX18, AP3D1, STAMBPL1, TIMM21, UQCC2, EIF5, DARS2, CARS2, SYNJ2, MRPS35, LUZP1, EIF4B, ME2, ZGRF1, FGD1, FASTKD4, SPRYD4, ARHGAP1, ARG2, DLAT, MRPS18A, NDUFB9, MRPL48, HAGH, COA3, KCNT1, SKA3, NUDT8, FDX2, MTIF2, EZR, ATP5PF, MRPL40, MRPS23, FXN, TOMM20, TTC1, CDC123, SPTAN1, ALDH18A1, SYNE1, PPIF, NUDT9, MTPAP, RPS3A, ANGEL2, ENPP1, ANXA2, FKBP8, ADCK2, WLS, ITGB1, NRXN2, AK4, OXA1L, HSPA9, ARHGAP35, MTDH, XRCC6, PHYH, SUPV3L1, MTO1, PAK2, AKAP11, KIF11, MRPL47, RBFA, MT-ND5, HCFC1, WDR36, VWA8, MRPS10, APOL1, PARL, CHERP, TUFM, RNF14, USP8, MVB12A, SLC1A5, HSD17B8, SYMPK, HNRNPM, DGUOK, ERC2, LACTB2, SRPRA, SLC25A6, CPOX, ZWINT, VCP, MRPL55, CPSF3, AFG1L, BCAP31, NDUFA2, EIF4G3, EXOSC10, SLC30A9, ABCB10, MAP1B, SLC29A1, EDF1, NMT1, BRCC3, NDC1, MIEF1, DCXR, BCKDK, MADD, ECI2, COQ5, UNK, COX7A2L, MARS2, LBR, NMNAT3, TACC2, MRM3, ACAD10, PNPT1, PSME3, PPTC7, GFM1, NDUFS2, HSPH1, CLINT1, FAM162A, DDX50, NEK9, SURF6, ATAD3A, MRPL30, AFG3L2, NUP98, PDSS1, THNSL1, TRUB1, PAM16, NDUFA7, TCAIM, GTSE1, PDK3, MAP7D3, SHMT2, PUS1, DYNC1LI1, CBR4, HMMR, AKAP7, CLPX, PDAP1, VPS4B, TACO1, PFN1, FLAD1, SUCLG1, ABHD18, TOP3A, ITGB4, TJP2, MYO6, ZYX, PABPN1, C1orf198, RPA1, CEP170, ERAL1, LZIC, SCYL1, ARHGDIA, SF3B3, FOXRED1, MRPS12, NDUFA12, SLC25A5, TAGLN2, LRPPRC, ANK3, EME1, GAPVD1, FASN, SDHAF4, MTIF3, PRDX3, HSDL2, NDUFAF5, MRPL32, ACSF3, MGME1, RIDA, CCT8, SCRIB, BCKDHA, METTL8, MRPL9, FXR2, NOA1, MTRR, COX5A, DLST, COQ8B, ECD, CSDE1, ATAD1, ZNF281, PPP1R12A, PITRM1, MSRB2, NDUFB4, ASCC3, SHC1, NCOR1, MRPL58, D2HGDH, EIF3C, UNG, AHCY, H2BC12, ZMAT2, MRPS31, TRMT61B
Column: 41589_2023_1452_MOESM9_ESM.xlsx-Total_biotin-labeled_proteins-Unnamed_1

Genes (673): SNTB2, MRPL40, TRMT1, MRPS17, MAP4, D2HGDH, MRPS2, TTF2, CNN3, HSPA8, SNX6, ALAS1, MVB12A, SSBP1, ELAC2, NDUFA6, BCOR, UBB, COX7A2L, PABPN1, NOA1, SDHAF3, DCUN1D1, EIF4G2, CCT5, BCKDK, YARS2, FDX2, COASY, MRPS10, GIMAP8, MRPL3, VSX2, ACAT1, PPIC, MRPL12, PAF1, EEF1A1, PGS1, IVD, MTHFD1L, HDAC2, NDUFS1, COQ8A, SMN1, PYCR1, MRPS34, DDX50, COX18, GSTK1, ARHGDIA, GOLGB1, TEFM, NDUFAF4, ADAR, DYNC1LI1, PDAP1, STIM1, AAGAB, HDHD5, BRCA2, ATP5PO, CLPX, ECHDC1, AKAP11, DGUOK, NUBPL, BTF3, PCCB, C9orf43, VARS2, H4C1, MRPS12, RIDA, ABCB10, BCLAF1, ECI2, SPAG5, GUF1, RARS2, GRPEL1, ANKRD17, ALDH5A1, PLPBP, NDUFAF2, ATXN10, MT-ND5, MRPL47, CPOX, TRAP1, BPNT1, MTR, ZFAND1, PPA2, UBR3, HSP90AA1, GCDH, EXD2, MRPL30, NDC1, TXN2, YTHDC2, NUDT5, HLCS, VPS4B, AGFG1, SLC25A11, VPS54, STIP1, SPART, SPG11, RANGAP1, TJP2, RBFA, RGPD3, PDK2, PYURF, UQCRB, AUH, TRUB1, THEM4, OGDH, MACROD1, MYH9, MRPL19, KIF11, PNPLA8, ZWINT, SYNRG, POLRMT, MRPL24, MRPL2, NCOR1, HNRNPM, HADHA, TUFM, GATC, MTHFD2, SF3B1, SF3B3, CARS2, HINT2, TMEM186, FGD1, OXCT1, HAGH, HSPE1, PMS1, BCS1L, RAD51C, PRORP, IFT172, DDX3X, PLAC1, MRPS7, RPS2, EXOSC10, SLC25A4, KTN1, TAGLN2, NDUFB3, NDUFAF7, MICU1, HSPH1, FOXRED1, PDP1, EIF4B, MTHFS, AMOT, MTRES1, SF3B2, CSDE1, CDCA3, NT5DC2, EZR, MRPS35, DUS2, HNRNPUL1, NADK2, PTPMT1, MRPL32, COQ8B, GRPEL2, ALDH18A1, PARP1, FASTKD4, CBR4, NDUFA7, SRP68, PTCD3, KNL1, NDUFA10, CDK5RAP1, RNF14, NMT1, KCNT1, NNT, TSFM, ITGB1, CHCHD1, DBT, CRYBG3, ANXA2, MTDH, ENO1, ACAD10, KIF26B, KGD4, BBS7, MMAB, PTGR3, SLC12A2, NEK9, RPUSD4, GPT2, SDHA, EIF4G3, RBM14, SEPTIN3, EME1, YKT6, HCFC1, GTF2F2, STRN4, LIG3, MRPS26, MRPL9, FAM162A, ZGRF1, TRMT10C, MRPL22, COX10, MRPL45, KRT18, ADCK2, GRSF1, DBNL, ILF3, ZMAT2, PDLIM7, ANK3, MRPL57, MIMS1, PYCR2, EIF5, MTRF1, COQ3, HARS2, ECSIT, MRPL54, MRPL58, GLS2, PDHX, MRPS18A, ECH1, WDR6, ZYX, MTO1, FASTKD3, C15orf40, ASCC3, TES, ETFA, TRIM28, MCM10, ARFGAP1, ATXN2L, USP8, SART1, NUDC, PSMC2, PIAS4, RANBP1, ERC2, STAMBPL1, LIMCH1, EIF4G1, STEEP1, CDCA5, WDR36, NRXN2, MRPL48, PDHA1, ACSF3, ENPP1, HIBADH, ABCB7, TRMT11, AHNAK, COQ9, GTPBP10, MRPL41, MRPL51, MAP7D3, MRPL44, MRPL14, MADD, HNRNPA1, RUVBL2, ATP5PD, MTIF3, HSPD1, EXOC4, NCAPG, LETM1, OAT, SLC30A9, TCAIM, LYRM7, ECHS1, VWA8, MRPL35, ME2, DLAT, TDP2, RPL27, MRPS24, ATAD2, SPTAN1, CWC27, CLINT1, H3C1, CDC25C, ABHD18, THNSL1, ATP5IF1, POLDIP2, MRPS18B, UQCRFS1, SLC25A6, TIMM50, NOSIP, USP7, FKBP8, NDUFAF5, ATP5F1E, CPSF3, CUX1, VAMP3, AURKAIP1, MOCS1, ECD, RPLP2, ARCN1, SDHAF2, SURF6, ATP5PB, SLC29A1, MRPL42, AKR7L, ATAD3A, ITPRID2, ATPAF1, PREPL, ALDH1L2, CLUH, ETFB, MRPS15, ACOT9, VEZT, DUT, TFAM, NMNAT3, MRPL16, MTRF1L, MTPAP, DCXR, PDK1, COQ2, MTF1, ARHGAP35, ATP5F1B, MRPS30, ATAD1, NDUFB9, MRPS23, CAP1, INPP5F, WLS, SACK1B, PGLS, MKI67, PITRM1, ZNF281, UQCC1, SLC25A30, COA3, GFM1, RBM17, SHC1, OXA1L, SLCO4A1, MRPL1, METTL17, ALDH1B1, CPS1, IDH2, SPATA2, C1orf198, PPTC7, GAPVD1, PDK3, MRPL38, DHRS4, SPAG9, SCRIB, NAB1, ERAL1, SCYL1, SERBP1, UNG, ELOA, PAK2, CTNNA1, OCRL, KIF26A, TLN1, TTC9C, RNASEH1, NISCH, TTC1, PTTG1IP, LZIC, MRPL28, GLS, CKB, BRCC3, MARS2, DHX30, SNCA, HSDL2, NDUFA5, SDHB, CENPH, FDX1, MRPL37, ATP5PF, MRPL55, PNPT1, PFN1, MTERF4, CCDC110, MTIF2, COX5B, DLST, HMMR, SKA3, TCF12, NFS1, GLUD1, LETM2, FASTKD2, ZCCHC3, FAM185A, ACAA2, TMA7, ANGEL2, PRDX1, MSRB2, KHSRP, MTG2, PPP1R12A, MGA, MRPS22, CEP170, HSD17B10, LUZP1, NDUFB6, LYRM1, PRRC2A, PIK3C2A, CA5B, CD2AP, MRPL43, AASS, DOCK7, TACO1, DCTD, SH3GLB2, FSD2, G3BP1, SPRYD4, MTRR, NDUFS3, PDSS1, HSPA9, COQ5, MTUS1, SUGP2, TRMT2B, GTSE1, PTCD1, MRPS5, IRS4, MRPS27, SRPRA, PPIF, NDUFS7, TRMT61B, LYPLAL1, HSPA1B, IDH3A, NDUFS2, POLR3A, PCLAF, TDRP, FDXR, SUCLA2, EIF3C, NDUFV3, MRM3, NEK1, RPL24, MIEF1, PPP1R15B, VCP, JPT1, MYO6, AKAP12, ACADVL, PAM16, MRPL20, QRSL1, BCKDHA, TIMM21, MRPL10, MRPL52, LARS2, CLYBL, NSUN2, SYMPK, LYRM4, PDCD5, SAFB, PRDX3, AP3S1, CORO7, XRCC6, MRPS28, UQCRC2, FXN, ATP5F1C, RPS20, KIAA1671, UNK, RPS3A, IDH3B, FLAD1, SLC1A5, EDF1, HAUS6, GGA1, MCCC2, BUD13, NDUFA12, KIZ, DNAJA3, MRPS6, SNRPN, TACC2, APOL1, ERICH1, DHX9, NDUFV2, GTPBP3, AK4, METTL8, STMN1, TUBA1B, MRM2, MGME1, PHYH, SUCLG2, PCK2, BRCA1, CHERP, GADD45GIP1, CDC123, H1-2, EPB41L2, AP3D1, POLG, DARS2, AKAP7, RUVBL1, RBM10, PHB2, FASN, ANKLE2, KIF23, AHCY, SYNE1, ACSS1, TFB2M, NUDT8, XIAP, CISD1, TPX2, PUS1, ARG2, RPP14, BCAP31, HSD17B8, CCDC102A, PPOX, TOP3A, GTF2I, H2BC12, FASTKD5, SUPV3L1, STAT2, DLD, MRPS9, GIGYF2, SYNJ2, ORC3, ISCU, MIF, KNSTRN, FECH, RPAP3, CCDC43, PDSS2, AKAP1, THG1L, PKN3, YME1L1, NDUFA2, FBXL13, NF2, PMPCB, FKBP3, DYNC1LI2, COPG2, MTNAP1, ALDH7A1, LACTB2, AFG3L2, PTCD2, COX5A, ALDH9A1, SMARCA5, SDHAF4, SUCLG1, PDP2, NDUFAF1, LEMD3, UQCC2, NDUFS6, NDUFB4, AFG1L, TRNT1, EEF2, CDV3, PYCR3, NUDT9, LRPPRC, PCMT1, MRPL46, ATPSCKMT, CCZ1, GPATCH4, SNRNP200, MRPS14, FXR2, AK3, CHMP4B, ARHGAP1, PARL, ITGB4, NUP98, TASOR2, ADO
Column: 41589_2023_1452_MOESM9_ESM.xlsx-MTS-TurboID_vs_RTN4IP1-TurboID-Unnamed_1

Genes (32): PMPCB, PTCD3, MRPL30, TMEM186, COQ5, MRPS34, NUDT9, DNAJA3, UQCRC2, PAM16, ALDH9A1, PIAS4, UQCRB, PLAC1, COA3, USP8, ATAD3A, MRPL52, NDUFAF4, PYURF, SLC12A2, COQ3, MCCC2, DCUN1D1, ECSIT, EIF5, NDUFAF7, HSPH1, MRPS30, LACTB2, FKBP8, ABCB7
Column: 41589_2023_1452_MOESM9_ESM.xlsx-RTN4IP1_Interactome_filtered-Unnamed_1

Paper: PMC10830421
